Paper: PMC6192490
Gene lists read by software from the paper's tables and supplementary files (Rummagene). Names were converted to human gene symbols, whatever the organism studied; row order is not kept.

Column: sbx175.nxml--Protein_Coding_Gene
Caption: An in-house enzyme-linked immunosorbent assay (ELISA) was developed in-house with each antigen listed in **table 1**  Sequences of Peptide Antigens Derived From Target Proteins TestedDPYDCACNA1CTSNARE1SLC39A8MAD1L1ZNF804ANRGNTCF4VRK2DRD2MMP16TRANK1FANCLERCC4IGSF9B
Genes (15): NRGN IGSF9B TRANK1 CACNA1C ERCC4 DRD2 VRK2 MAD1L1 MMP16 SLC39A8 TCF4 FANCL TSNARE1 DPYD ZNF804A
